Paper: PMC1805763
Source: Rummagene, which extracts columns of genes from supplementary tables. Genes are given as human symbols even where the study used another organism, and not in the table's order.

Column: 1471-2105-8-48-S2.xls-RT-PCR-MAP_txt-Unnamed_1; 1471-2105-8-48-S2.xls-RT-PCR-MAP_txt-Unnamed_6
Caption: of 16 genes were previously measured by RT-PCR [11] and we downloaded the corresponding log**2**  Additional file 2RT-PCR Map. A table (cvs file) with the identifiers used to associate the RT-PCR data from ref. 11 to the expression estimates derived using different updated probe set definitions  Click here for file
Genes (16): ALOX5, BMP7, COL5A2, CUL3, CXCL8, EFEMP1, FAF1, MFNG, MMP3, PEX1, PEX12, PEX6, PEX7, PLAU, RNF167, SEMA3F
